Paper: PMC4580625 (part 21 of 22)
Source: Rummagene, which extracts columns of genes from supplementary tables. Genes are given as human symbols even where the study used another organism, and not in the table's order.

Column: pone.0138726.s006.xlsx-random_modules-rand_425
Genes (65): ALPI PPP1R18 DUSP5 OR51F2 RXRB DYNC1H1 OR2W1 POLM UBAP2 ARHGAP22 IGFBP4 ESD TTC17 ZNF285 SLC35D3 CFAP70 AZI2 SLC25A14 LASP1 CDK2 MAGEA2B PLSCR4 RPRD1B RNMT MT-CO1 PRICKLE3 CPAP MDH2 KLF4 CYB5R5 OSBPL3 ATP5MJ CASP1 ABCF3 DSC1 CWH43 ACVR1B KIR3DL3 ZNF221 PUF60 PISD NECAB2 SLC22A9 APBB1 ANKRD42 C4B NCR3 SPTSSB ABCD2 MAPK1IP1L GRIK4 TSNAXIP1 FOXD3 LYPD1 FAR1 PPP4R3C MTMR14 OR2V1 POLR3B OR4E1 SLC4A4 ZNF607 ANKRD18A MGME1 PRRT2

Column: pone.0138726.s006.xlsx-random_modules-rand_426
Genes (69): TNFAIP8 GDAP2 TXNDC11 ATF6B DAPK1 KEL CLEC2A SLC22A8 ACAD10 OR4A5 ALDH5A1 HLA-DMB TSLIG3C CDKN2AIP RAB5B USP3 FAM228A GNL1 RGS8 MTERF2 SH3PXD2A IER3IP1 WFIKKN2 ALKAL1 DENND4C CCL3L3 PLCG1 WNT7B TREML2 KRCC1 DENND2D CCR1 DAXX CLEC6A ISG20 GDPD5 NHSL2 XAGE1B TAPBP ZRANB2 MTF2 TMUB1 TFEB AJUBA PLPP3 HSPA13 HLA-B RAB11FIP3 COL21A1 CD247 CFAP52 HLA-DMA GPSM1 REPS1 TLR5 NPEPL1 NDST3 NECTIN2 RAB35 MLPH PRR33 TEDC2 PROSER1 GPR68 TMEM100 DEFB127 PRRG2 IL31 GAGE2C

Column: pone.0138726.s006.xlsx-random_modules-rand_427
Genes (61): IFT74 PPFIA2 UTP6 GSTT1 TPGS1 ZNF398 DSG2 CD274 RHNO1 CYP2C9 TRAK2 ZNF329 SNTG2 CHST3 RNF19A RTL9 ZNF138 SCAF11 GRIA2 TTC4 ALDH2 LYRM7 MTG1 DNAJC6 PCLAF LRPAP1 KIR2DL1 SBF1 RDH11 POU2F2 CELF4 TWIST2 LRRC9 NF1 TRIML1 OSBPL10 LENG8 RAB8A ACVR2A PMPCB OR8B12 ZDHHC13 GOLGA6L9 KHDRBS2 MAGEC2 ZNF345 OR2J1 BRI3BP CFB HJV FOXA3 OXT SNX18 N4BP1 PNMA8A JAM2 H3C14 CXorf51A KHK MANSC4 SMIM45

Column: pone.0138726.s006.xlsx-random_modules-rand_428
Genes (67): CLTRN TRADD HYKK CHCHD10 GPATCH1 TTC7A CNOT3 LIX1L SMNDC1 PCDH18 PQBP1 CHST12 ABO KRTAP2-3 MOXD1 CSNK2B EHMT2 BACE2 ADCY2 GALNTL6 SLC16A6 OR2I1 ADAMTS16 RAB6A SH3RF2 SMAD5 CTXN2 ZNF514 SPARCL1 STX8 KDM3B SLC12A7 LY6G5B CHI3L2 VBP1 SAFB RHOB HSPA1A CCDC71 ACE OBSCN GLIPR1 DERL2 NMT2 TSSK4 TESK1 ARID3C H4C5 LGALS9B OR13F1 AGAP3 HLA-DMA HLA-DRA PSMB9 PSMG1 ZNG1A TTLL5 SALL4 LRRC17 CMKLR1 OR52N2 PCDHGB3 OR8I2 EPHA3 GML PRR3 GRM4

Column: pone.0138726.s006.xlsx-random_modules-rand_429
Genes (63): ZNG1B RENBP OVOL1 TCF25 CTAG2 MRM2 CCDC197 NEK10 KRTAP25-1 CCL3 PLA2G4C NSMCE3 ABRACL GTSF1L MOB1B FAM24A QRFP KRTAP5-9 VN1R4 OARD1 SCTR CDK4 BSDC1 CTIF FGFR2 COL6A1 PHLDB3 RHEX MAP1LC3A ARHGAP4 GUSB ESAM PLIN2 DHRS11 HCN1 ZBTB14 CPT1C PGAM1 SLC25A40 ENTPD4 PTPRD LCN9 SLC6A11 GAGE2D NTHL1 PASD1 HSPH1 CABLES2 GZMM NRG4 ADCYAP1R1 TMEM130 RPS23 TRIM40 MAP7D1 TMED4 ZNF154 SSX3 PPT2 PARM1 IGFALS ZNF354A FOXN2

Column: pone.0138726.s006.xlsx-random_modules-rand_430
Genes (62): SLC25A40 RPL7L1 FOXK2 PECR METTL18 IFIT1 PF4 KCNH7 PRH2 GPR42 GGH SLC7A11 RAD51AP1 NIF3L1 EDA TRPM7 GP6 SAAL1 SPATA31H1 ANO7 TATDN1 SP9 VPS41 CNR2 PACSIN2 ARL2 ZNF593 CYP21A2 FRG2 CCDC138 EXO5 ZNF729 RPL37A PDRG1 ADAMTS7 FAM32A CTC1 RRAGB TARS1 H1-3 ZBTB9 ARK2C DCAF4L1 ITLN1 HFE OR9A2 ATP9A MSANTD2 TLE3 PROKR2 WDR44 DNAI1 MROH2B DHTKD1 MAD2L1BP SLC17A1 COL24A1 NDUFS4 TRIO OPRL1 LRFN1 CCDC14

Column: pone.0138726.s006.xlsx-random_modules-rand_431
Genes (68): RPS18 TYROBP FOXRED1 P2RY2 TAF3 SCN4A MPC1L SAPCD1 SLC31A1 TARM1 COL11A2 DDIAS SIX3 DNM2 CCDC169 COA7 HRG KRTAP4-3 FXYD7 ZNF7 NR1H3 SNRNP27 KERA TMEM255A MTUS1 OR51D1 UBB ILF2 CERT1 C11orf52 DDAH1 SLC5A5 DUSP9 RAB26 ARC ATAT1 SMIM23 SUN5 RARB OR1N1 AFM PRKD3 SERPINC1 OR14J1 FOXJ1 TSPYL2 NOP14 OR1D2 MRPL54 DOK6 TP53AIP1 C9orf43 TCF19 OR8I2 TRPM6 PVR CALY TMEM181 ZNF716 DDX52 GABRB1 CIDEB SPMAP2 NRM RAP1A EIF1B NDN ZDHHC14

Column: pone.0138726.s006.xlsx-random_modules-rand_432
Genes (71): LRRC24 PHKG1 APOL2 ZNF776 ROGDI CDK2AP2 OR2A4 RAPGEF1 RHOT1 SMARCA4 DUSP15 POLD2 KCNJ14 KRI1 SERPINI2 ZBED8L ZNF625 SUB1 ITGAD KRTAP9-4 EIF3M ZNF268 ERCC8 ADAM18 NKAPL ALDH3B2 ARHGAP19 STAB1 DNM1 SEC61B THPO OR8K3 LRRC31 SAXO1 ART4 PCDHB13 TRIM35 WDR5 CXCL6 CLEC9A C11orf87 GNB1L SLC66A3 ZNF75D PRR32 ALDH1L2 GALNT2 OPN5 MRPL47 CAPN2 VAMP3 TBC1D19 DMAP1 CD44 C22orf15 C1QTNF8 KDM3B FUNDC2 PRMT7 ONECUT2 MS4A8 ADRB3 MSL2 H3-7 TERB2 TRIM49D1 CHPF2 B4GALT7 NLRP4 MUSK CDKN3

Column: pone.0138726.s006.xlsx-random_modules-rand_433
Genes (67): COG5 FABP6 SUCNR1 YPEL1 IST1 NTF4 PRAMEF12 LRTM1 SERHL2 TSPAN14 FBXO39 ADAMTS4 DCLRE1B POTEE KRTAP21-3 KIR2DL1 RCL1 ERN2 ZMYND11 TXNL4A NBPF8 MAGIX ZNF716 ATXN3L SENP8 TNP2 SLC39A1 TNFRSF11A MAGEE1 TOM1L1 EIF3M CAGE1 RHOBTB3 IDH3A ARL6IP4 FFAR3 ATP4B NFIC VNN1 HECW2 USP21 CFAP96 CD47 OR12D2 TRIM11 C8G PTPRJ COPZ1 VSTM1 PRR29 PSMC4 TMEM178A LLGL1 LY6G6D CHD1L LHX9 RP1L1 RARB CPM MICA FAM117A PARP1 FRA10AC1 SKA3 CDCA7 CRISP3 MEGF11

Column: pone.0138726.s006.xlsx-random_modules-rand_434
Genes (74): SLC12A9 XPA SLAMF7 HEXIM2 SYNGR4 ACE2 OR2B8 BCAT2 TLNRD1 SOX5 DNAJC1 ANKFY1 PM20D1 PARP12 CORO7 ZNF256 KPNA3 MOG EHMT2 INTS4 RAB42 ATAT1 DMTF1 RPGR NMT1 HECTD4 KLHL34 STXBP5 PPP1R9B CIDEC CBX6 SLC7A7 SPRY3 SPRING1 AMER3 TSPO2 ADAM21 C1QTNF1 SLC38A12 ERP44 RMND1 HLA-DRB1 ADAR ZNF580 ARMC9 RRBP1 F2RL1 GTF2H4 OLFML2B PCDHGA1 HAUS1 DLG1 PODXL PRAF2 SAG WDR12 FHOD1 DDTL C4orf33 AMDHD1 NOXRED1 CPAP SAMD7 VN1R3 TNPO1 NADSYN1 C14orf119 PDZD2 HSBP1 IQSEC1 TIGD4 KYNU GLMN PHLDB1

Column: pone.0138726.s006.xlsx-random_modules-rand_435
Genes (72): TTLL5 CRB2 ICAM2 ALDH1A2 DEAF1 LXN BRD2 TFAP2E GPR88 DIXDC1 SLC35D1 ACVR1 MAPK4 ADGRA2 ATAD1 C9 CACNA1D NABP1 TNNT2 RHOC PPIB RNF187 CACFD1 CCNO ADAMDEC1 CT47A1 DTL OR8U9 HROB GPR39 EXT1 LCOR NLRP7 PSEN1 USP47 RASEF CHST12 TP53INP2 PPT1 IFIT5 SIVA1 HAPLN3 OSTCP2 RRM2 GCC1 CATIP ZNF25 PSORS1C1 PKLR TMEM120B THOC1 LARS2 LAMB2 CLIC1 DSPP EZH1 TAFA3 VAMP1 MARK3 KCNA1 HLA-DRB1 ZFP69B HPSE SAMD8 APOBEC3D NBEAL1 UGT2B11 STOX1 DEFB109B MT-CO3 CTRC BAG6

Column: pone.0138726.s006.xlsx-random_modules-rand_436
Genes (66): TMEM185B OR5T1 MBD6 FIMP1 ANKRD12 SCG2 BPNT1 TM9SF3 PRDM5 CYP20A1 MAGEA10 CFHR2 ARHGAP28 WWC2 ANKRD16 GCSAM FBP1 METTL14 MYT1L NOTUM RAP1GDS1 C7orf57 ANO8 TRAPPC2 CA12 TTYH1 FDCSP LAX1 MNS1 B4GALNT1 RAB9B TMC4 NIPSNAP3B P3H2 CPNE7 BRD2 ICAM5 MDFI SIAH1 CNOT12 ANGPT4 SNX7 SAMD3 C9orf72 FTCD MRPS22 APOBEC3H PRTN3 CXXC5 TAP2 FHL5 NRG1 INKA2 PTEN DNAAF8 ADAT3 WBP2NL COX17 RPA3 HLA-DMA MTREX PNPLA8 DBN1 NEMF UBD VMA12

Column: pone.0138726.s006.xlsx-random_modules-rand_437
Genes (71): DKKL1 PTX3 PPME1 KLHL17 MTA2 ADGRE2 CCNB1IP1 PCLAF OPN1SW CRYAB SRPX2 CPNE3 SLC38A2 TPPP2 EFHB SDCBP ACLY PNPT1 CDK2AP2 SPMIP5 SLAMF1 ZBP1 KEL DNAJC5 SPI1 YTHDF3 CENATAC NRP1 ADORA2A NALCN HNRNPUL2 KHDRBS1 MEX3B CIT PARVB PYDC2 MRPS25 ITLN1 ZNF462 RUMY2 RAB37 UNC80 C5AR1 SLC25A26 TMEM158 MDGA2 CACNA1E NUP107 KRT12 CSTF2T TOM1 PSG1 TSSK3 NOS3 RPS3A STMN3 OR4A16 SYTL4 FARSA TOGARAM1 IER3IP1 H3-5 HSFX2 DHDH CCBE1 ARID1A TKTL2 AKAP14 KCNK18 ZNF821 GPSM3

Column: pone.0138726.s006.xlsx-random_modules-rand_438
Genes (65): GNS WDR31 ACP3 MRPL16 WFS1 RGS9BP PLEK2 MAP2K1 MAPK8IP2 SLC16A14 ZMAT5 C11orf24 ALG3 OR10W1 MBD5 MGST2 XKR3 PAPPA2 FBXO44 RNF187 PTPN5 TNFSF8 C9orf78 CHMP1B SLC31A1 SLC7A13 BACH2 HAGH PYROXD2 TAP2 CPNE4 LYAR FNBP4 DVL2 HOOK1 SPATA25 OR10C1 TRHDE AASS MAPDA NENF PAPOLB TUBB8 PSMD10 DYRK4 APH1A SAP130 OR4E1 RBM14-RBM4 TMED5 AMER1 CREG1 EMC2 STX1A NCF1 ZNF260 HEXB CACNA1F IL2RB GTF2H4 LILRB3 MPIG6B AFG1L CFC1B KAT2A

Column: pone.0138726.s006.xlsx-random_modules-rand_439
Genes (69): TNP2 ACTR3B RPL9 SH3BP5 AGER CCDC34 PRKG2 H3C14 TAS2R20 ZNF556 OR5M11 CD180 AAGAB LCT GUCY2D CFAP73 CD300C ZNF337 FAM193A CDHR3 RAB23 HCLS1 LNX2 PHF1 TMCO2 CDC14A MAP3K8 GGTA1 CCDC71L SLC9A5 BHLHA9 TECR OSTM1 ENPP4 GASK1B TRIM27 GSTM1 C2orf15 PCGF5 RPS2 MFSD6 OR5M8 REG1B ADAMTS8 KRTAP6-3 ERN1 GRM8 PARVG OLFM1 SNPH KLHL2 RILP ZNF616 RBL1 ERI3 RWDD4 FMNL2 SERTAD3 IER2 NPRL3 TMEM239 TRIM23 GRM1 SLC50A1 IRF9 GLMP C1orf54 TRPC4 SNX12

Column: pone.0138726.s006.xlsx-random_modules-rand_440
Genes (62): NCR1 MPIG6B NOTCH4 MYH3 SYCE2 IFNGR1 ZW10 CIART SRA1 MATN3 POLR3A CHRNB2 USB1 GPAT2 FAM177A1 GINS4 FCRL6 LAPTM4B CPNE9 KRTAP4-3 GAS7 TRIM63 VWA7 AKIRIN2 MRAP2 BARX2 FOXP4 PER2 PARP10 MFN1 TUT1 PDPK1 DNAAF3 TNNI1 CLTRN GIGYF2 SGSM3 TTC23L LTB KLHL2 CTC1 MYBPH EFCAB7 ZBTB2 TIMM10B PRRX1 AP5Z1 LCE1D BST1 NRL SERINC2 OR11A1 MAP3K9 ATP13A2 CT47A12 PLCB4 CEP85L OR2AT4 NPDC1 RPL12 KLHL18 FMO1

Column: pone.0138726.s006.xlsx-random_modules-rand_441
Genes (65): SLC25A51 CDRT4 C5 SLC9D1 ACOD1 ARHGEF25 KIR2DL3 RPS27 VDAC3 KCNIP2 ZNF865 AKR1C8 KLRC2 LHX1 CPN1 PRRT1 KLC4 NOXRED1 NCAPD3 LMBR1 ZNF491 ZBTB44 SPTLC1 CYP4A22 TCOF1 PREX1 ECHDC3 CEACAM8 TONSL YIPF1 LYLDT1 PRIMPOL MOB1B ZNF763 PAGE2B IKBIP DAP3 PHRF1 POGLUT1 CFAP46 ABLIM1 SLC16A12 ELAC2 TAFA3 ZNF311 H2BC3 TMPRSS6 SPO11 MYCL NEU4 SH3BP5 FBXL13 IL17B ADCY5 CLDN24 ENTPD3 SKP1 CCNK SHC3 FANCD2OS DAG1 ARAP2 OR8G1 TAC4 CSPG5

Column: pone.0138726.s006.xlsx-random_modules-rand_442
Genes (67): ZGRF1 TTLL13 TCP10L TRH PEDS1 BLTP2 TMEM221 SENP2 SEMA4C MUC20 RAB5A CHRAC1 PTF1A RHBDD3 SLC43A1 FAM120A BEND7 COG5 MTMR8 CGB8 DKK4 POM121C ADGRG6 LMBRD2 NCR1 RPL11 C11orf71 DNAAF1 CDRT15L2 CTTNBP2NL DHX58 TTC7B CBL LGALS9C SPACA9 AMY2B TAC1 OR1M1 ZSWIM8 GRK3 RCC1L TLR2 FERMT1 VPS4A PHOX2B TMEM167B CD48 SLC25A53 MSH3 NF1 ZNF792 NRBP2 METTL15 RPL4 LINGO4 TRIM50 CSNK2B H3C3 DNM3 HOXB7 KLF15 CCDC110 TOR1AIP2 MIB1 H3-3B NR1I3 CD44

Column: pone.0138726.s006.xlsx-random_modules-rand_443
Genes (61): POU5F1 MRPL39 RBFOX3 FANCG RBPMS BCAR1 KRTAP10-8 UBIAD1 CEACAM19 CYP3A4 SLF1 LRRC28 GSS PDS5B LCK UBE2B RSPH10B2 CNGA3 WFDC5 DCLRE1A CCDC50 JMJD6 FSAF1 C17orf67 ACTG1 GREM1 S100G PTPRG CCDC149 BTBD1 NAF1 PAOX GLS GPRC6A GBF1 WIPI2 FOSL2 DOP1A ODAD3 ARPC5 MST1 PSMA8 RGSL1 JAM3 IRAG2 DEFA1 UNC80 DUS3L GPR18 SFRP2 ADIPOR2 TENT4B TSBP1 C5orf46 RAB44 APOA1 CSF2RA TCOF1 ARPC4 ZP4 IZUMO2

Column: pone.0138726.s006.xlsx-random_modules-rand_444
Genes (65): GLYATL1 ACSL1 EIF1 MRPL39 FAM168B TMBIM4 TOMM6 RPLP1 FAT3 INS-IGF2 ING4 RBBP4 VSNL1 VPS28 PGPEP1 IFT38 PIK3R4 FLOT1 CENPVL1 SYNE1 PCBP4 STK32B SCRT2 FAM229B IFT20 SERINC2 FXYD1 CCDC63 NNT NLGN4Y CNOT2 RNF141 MRC1 OR2I1 GRINA ADO PPP3CA ANKRD36B ZFHX2 OR2J3 FHL1 AMPD1 CNOT3 APH1A CNOT10 SF1 CLSTN2 ANXA4 NSUN6 KCNQ4 GPHRB MACROH2A1 FBXL6 CT47A5 IGFBP1 TBX4 JMJD1C TCEA3 CLCN6 IFNAR1 RPA2 NIPAL4 PTGES3 LEPROTL1 ADAMTS5

Column: pone.0138726.s006.xlsx-random_modules-rand_445
Genes (68): SLC27A1 SLITRK1 TRAT1 TBATA SLC25A21 PLXNA2 PCK1 NCR1 NDUFC1 PPIAL4E FKBP14 MTNAP1 CACNA1B SLX4IP SMCR8 CACNB4 SCGN ZNF737 TSPAN12 CD38 POTEH PIGG NLRP9 GPR17 KCNC2 SAMTOR C6orf15 CLEC2D PLAA KRTAP10-12 TCEA1 MAFB SYCE1 PDZD2 PRKCA MRGPRX3 PIK3CG ADRA1A DRC7 CDH7 TTK ZFP57 TRHDE DDAH2 WNT9B TMEM234 FAM50A LY6G6D CYP11A1 ART1 CDK5R2 ZNF695 ATF6B GPX1 CENPVL1 CA12 TMEM106C GJB2 ALKBH1 HIVEP3 MSC DDN GCNT4 IL15RA TSNAXIP1 OR51A2 PGAP2 CSHL1

Column: pone.0138726.s006.xlsx-random_modules-rand_446
Genes (59): PGGT1B ZFP57 ADCK2 JADE1 CCNF TSPAN32 BRSK2 TRAPPC1 GLDN OR2J1 CCDC51 ADGRG2 PLPP6 C2 PDXP FABP5 RRAGD GPRASP1 RAB5C HLA-DMB EIF2D KHDRBS2 TMEM38A MT1E LRRC8C ZSCAN1 SLN SAMD13 ZNF747 PHTF1 RGL2 HRG TMEM101 RPRD2 KRTAP10-9 OR11A1 ARHGEF2 UBL4B AKR1B1 SESN3 PRG2 SBNO2 ZKSCAN1 EPHA6 NLRP3 CPA4 RNF39 NXNL1 FANK1 GGA3 DHRS11 PXDC1 ME3 GRIN1 ATP10D CIB1 TPPP2 GUK1 NOX4

Column: pone.0138726.s006.xlsx-random_modules-rand_447
Genes (79): TMEM86B HNRNPC MYC OR5V1 KCNB2 AADAC IFT20 PADI6 PDLIM3 FN1 OR5AN1 TAP1 GOLGA1 UBE2W NLRP7 STIP1 STARD8 RBMY1D ZNF18 TFG UBALD1 KIF9 SMPDL3B TCAF2 OR11A1 PDCD7 CREBBP SLC2A14 IGFN1 FAHD1 C1QTNF4 HLA-G GEM HLA-DRB3 BCCIP PIK3C3 MTSS2 FBF1 GAS2L1 ART5 THUMPD2 GLYAT PLEKHM1 CWC27 BAG3 SIRT5 RLIG1 RPS6KA1 ZNF284 LMNB2 LINS1 LANCL3 KDM3A CELF3 ITLN1 DRC4 SCGB1D1 GOLGA7B VWA7 EMX1 PKLR NNT HCLS1 C3orf62 NBPF10 INIP COPB2 HSFX1 CDHR2 CBLN4 FBL OR52N1 CKAP2 IL31RA UBD OR5M9 MMUT RPS18 SLC22A16

Column: pone.0138726.s006.xlsx-random_modules-rand_448
Genes (67): WDFY1 SLC24A5 CDX4 AP2A2 PLSCR5 GOLGA3 DERL2 MRPL23 KREMEN1 C4orf51 UBL5 RHEX ALDH18A1 CGGBP1 PABPN1 CHST1 GPD2 TMSB15B SYNPO2 C19orf33 LOXL4 MOB3C CIMIP1 CYP27C1 VPS25 ADAMTS2 PINLYP ATP13A2 PSAP KRCC1 VDR RAD51B SPSB4 PNPT1 CYP3A43 OR10H5 SURF1 MRE11 OR2H1 SMARCB1 NTN1 RRM1 GRID2IP CCNJ NPR3 WDR86 TSPY3 SCAF1 PSMB9 OR51D1 DCAKD TP53BP1 PGRMC1 LYPD6 IRS2 CTR9 CYP11B2 DNAH17 H2AC8 PITRM1 TRPC7 PCMTD2 TENT5D SCCPDH TPMT XAGE1A EMP1

Column: pone.0138726.s006.xlsx-random_modules-rand_449
Genes (66): SPAG16 BSCL2 HOXB13 PIEZO2 GARIN3 URM1 CFH ZNF764 SLC4A1AP OR2J2 PRR33 MBL2 CDKN1A S100A12 TMEM209 OSR2 FRMPD4 APBB1 ERCC1 HENMT1 RBPJL HLA-C CSDC2 GABRA4 PIP5K1C PIKFYVE CBX2 IFNA21 FNDC9 CD1B NCALD NEUROD1 NDUFB3 OR2I1 KDM6A CPA1 CRISPLD2 TBC1D22A TSHB TTLL3 BEGAIN C4B PLPP2 H6PD GP1BB RPL22L1 ZNRF4 CD8B PRKD3 PRPF40A YTHDF3 AGR3 GPR6 IL12A ZNF341 CCDC174 TCEA1 SDHAF3 RCC2 TPCN1 TRIM16 NDE1 TAS1R3 TAMM41 NOLC1 GSN

Column: pone.0138726.s006.xlsx-random_modules-rand_450
Genes (68): SLBP CFAP73 SPDYC TRAT1 C1orf54 KCNIP3 DERA FXYD2 SPP2 CCNI2 C19orf44 PRSS57 ACTR3 HAS1 AGPAT1 LRRC72 CLDN8 FASLG SLC10A2 PRM2 CSRNP1 PIWIL3 BCLAF1 B9D1 OTC CYP2C18 ATP1A3 ZFR2 CFAP54 TMPRSS4 DCAF11 TBXAS1 ADGRL3 H2AC7 WDR45B SETX SCML4 RPS24 PARM1 LAPTM4B EPHB6 OR51B5 CMTM1 POLDIP3 OR7D2 BPIFA3 TMEM185A TP53I13 AGT MYL11 ABI3BP ZNF341 P2RY8 TRNT1 RANBP17 FEZ1 TAS2R46 CFAP97D1 SUN5 TELO2 GARIN1A RUBCN OBP2A RDH11 ARL17A GCNA PSMC4 H2BC11

Column: pone.0138726.s006.xlsx-random_modules-rand_451
Genes (66): ABCF1 SPCS1 SP1 CC2D2B ANKRD36C SFTPB XTBD1 AURKAIP1 TUBG2 TSPY1 FBXO45 STK40 OR10A7 H1-5 C4B AKAP8 F3 RPL6 CSMD2 CXCR5 INCA1 SLC44A4 SINHCAF KLC2 ARHGAP8 TEAD4 IFNLR1 ODAPH ZC3H11B ACVR1C ZNF524 ZNF311 TNS2 MIOS MFAP5 DSG4 NCF2 PFDN5 OR8J3 PLEKHA3 PATE4 GGT1 GMDS ABHD16A CASKIN1 MAP7D1 SLC35F4 SPATA31D4 METRNL TLN2 LDLRAD2 RTCA COMTD1 EDNRB POU5F1 IDH1 CBLL2 RPS6KA6 ZNF835 PCSK1 TUBB4B PDSS1 FOXO6 PIGV GAB4 KIAA1586

Column: pone.0138726.s006.xlsx-random_modules-rand_452
Genes (64): PRCD GRINA OR4M1 LRRC2 PHACTR4 TTLL11 FBXL22 BTNL3 SPA17 IGSF5 DEFB107B SRP68 PSME1 TMEM132D NHERF1 KRT6A MEOX2 SP3 TLK2 NAT8 ZNF134 OR2J2 PDE10A TMC4 C2 CGB8 TSPAN3 PIGX C20orf204 FNTA PSMB3 RAP1A OTUD6A DSG3 CSF1R CDT1 IGFBPL1 ADAMTS8 TTLL8 TIMP1 UAP1 TRIM49D1 CPSF2 ITPR2 UBE2L6 PPT1 BANF2 SLC28A1 CCDC42 SBK2 SLC39A3 IMMP2L GAB3 STBD1 PSMD9 ZNF585A TUBB LATS1 NSL1 NUP62 PARK7 ZNF790 TFAP4 OPN3

Column: pone.0138726.s006.xlsx-random_modules-rand_453
Genes (64): ACOT9 DCAF11 LAMC1 IL18BP IL2RG CGRRF1 PAICS CDY2A BRD2 HOXD9 MINDY4B LSM3 EHMT2 BPIFB3 CTNND1 EVI5L KATNBL1 NANOS3 ZSCAN2 OR10G4 STX19 HLA-DMA TMEM158 ULK4 PRRC2A KRR1 SERPINB3 AQP8 TNFAIP1 ACER1 TM2D3 RRAS2 VPS18 DKK1 NCR1 TTC36 MYOZ2 GRID2 ATP6V1B2 SLBP PCDHA2 SND1 MYBPHL ORC6 OR5AN1 CCDC163 POMC TNFRSF11B GSTA2 SPMIP5 ZNF699 LIPT2 MTSS2 TMEM128 SPMIP9 MUC7 PTCH2 IPO4 ATP5MF PLCL1 AMELY WFIKKN2 ACVR2B ZC3H4

Column: pone.0138726.s006.xlsx-random_modules-rand_454
Genes (71): SLC25A6 HTR2C CCR2 SPATC1L LYPD6B SPSB2 GAGE13 COG6 ALG3 MOCS2 CKAP5 NPR3 NKAIN2 CENPO MAP4K4 NF1 SPATA2L FAM219A FAM47E ACSS2 AGRP FAM174B RPP21 ZNF416 RAB40AL PCSK6 DDX6 MSH5 GTF2H2C_2 TACR2 HBZ OR6B2 DHH GRIN2A LYSMD2 RPS23 RNASE13 FRMD7 KRTAP4-2 PCDHA8 NPTN RCN2 TRMU HAPLN4 CYYR1 MAP2K5 MRPL39 GIGYF1 CDC6 PCSK7 GPHRA OR1L8 RHBDL1 LIMD1 RPS10 KRTAP19-5 CERS2 PHACTR2 SMAD7 HIGD1B SPMIP9 CD83 SHOC1 PHF12 ALKBH4 DNAH6 ASB15 SEC14L4 COPG2 DYRK3 STARD5

Column: pone.0138726.s006.xlsx-random_modules-rand_455
Genes (70): SHLD2 DOK5 PSMA6 HSPA1B CEPT1 CNTNAP4 CCZ1B DAGLB ERGIC1 ZC3H15 SHISA9 ZNF431 CCDC30 ZFP90 IKZF3 GUCY1B1 TMEM145 SRP54 EIF2B5 HLA-DQA2 VCX2 TARM1 KLF3 APLP1 HBE1 PDE6B ADH4 RGS20 PLEKHA7 UBAP2L CHRNE MICAL2 MASTL PEA15 CTR9 USP12 LARS2 FAM174A SLC46A1 GALNT10 DUSP23 GPR157 PLAC9 KCNH8 SDC4 SLC27A6 CLCN1 SVIP EFR3A CLDN2 ZBED5 NQO2 CDH18 MGAT1 OR52I1 ESRRG METTL25B FAM193B SLC45A3 OR4F5 NLRP7 PEF1 EDN2 CCND2 DNAAF5 OTOP3 MBTPS1 TRMT9B GDF9 ANP32E

Column: pone.0138726.s006.xlsx-random_modules-rand_456
Genes (68): SOCS3 ZNF517 TNN SPINK7 CTSB SRRM3 CSNK1G1 HLA-DQB1 COL26A1 ISL2 CER1 SLC39A6 FAM133A VPS25 ZFP57 CCDC3 RELL2 MRPS22 SLC7A2 CARM1 CAPN5 AKNA RIMBP2 SACK1A RPL23 RGR TSHB KRT15 DYTN ZC3H6 XAGE1B QPCT SERPINB12 CXXC4 DLAT DAXX CTAGE9 DEUP1 C4orf46 CC2D2B PRDM10 IGF2BP2 UBAP2L HLA-DRB1 WDR45B NBEA H3C4 MRPS5 MDC1 TRMT1 SIPA1 CCL13 FRG1 PDCD1LG2 ADGRV1 BPTF HYOU1 LTBP3 HSPA1A KRT2 THEM4 MED17 SLC39A7 EBLN2 NRIP3 KRT8 ST3GAL1 CNIH3

Column: pone.0138726.s006.xlsx-random_modules-rand_457
Genes (70): CLTB NAA60 TKT PLRG1 P2RY14 SPANXD LTA NTMT1 GFOD2 SERPINB7 CRADD LRP8 SLC26A4 ANXA8L1 ATP10A RMI2 PITPNM3 ABO KPNA6 GTF2H5 TBX18 PPP1R11 ELMO2 FKBPL C2orf76 ENO3 PRMT1 VRK1 AGT BACE2 H2AP TMEM126B NUP153 HS3ST6 CFAP126 LARP6 CYP2W1 SLC35D2 RBPMS2 IFT27 EPO LAP3 POGLUT2 TNF FSCB PDE4B CXCL16 USP40 BAIAP2L2 TRIM72 KHK BZW2 DCUN1D1 ARHGAP42 KAT6A RBM48 ZNF737 MCM5 SNRPG GPSM2 RNF26 NIPA1 TMEM154 CRK KIR2DL1 FKBP9 TRIB3 NELFE AP5Z1 PLAGL1

Column: pone.0138726.s006.xlsx-random_modules-rand_458
Genes (69): MAGEB2 SHC1 GTF3C4 PARD6A RING1 SDIM1 OR2J2 LCE4A TNFRSF11A RASA1 TOP1 KIAA1191 TERF2IP ZNF43 FASTK NDC1 ZNF737 SLC38A6 GTF2H4 ZC3H3 PSG8 TAF7 HLA-B SERBP1 TFPT SH3BP5L ZNF800 OR6C70 WDR93 TATDN3 DDC CAPS EXOG EME1 ZNF469 PGK2 CRYGB ACO1 TUG1 ALS2 MBD6 CALHM1 BEST2 RPP21 PSG1 MINDY3 DCLRE1B NBPF11 LMLN CUEDC2 PLEKHS1 WDR31 OR12D2 GET1 LSM1 MTNR1A SAC3D1 COX8A CTSE LCP2 CHST4 FGF7 IPO13 RASGRF2 MEGF8 BTNL2 CEP85 UBE2E1 NEK7

Column: pone.0138726.s006.xlsx-random_modules-rand_459
Genes (66): ASB10 SPATA31F1 GYPA REXO1 EHMT2 MAS1L PPIAL4C ATP13A1 ZNF775 MARK1 MNX1 MSH5 PPIAL4F TMEM79 FAM229B FAM171B C1orf115 NABP1 MAPRE3 POLR2I ISX ARF5 CD52 TSPAN3 SSH1 ZNF174 CORO2B C2orf80 METTL14 HGS PRR15L SYT3 HAPLN3 OPN1LW AXDND1 MT4 RFX4 CACNA1S SYN1 STPG3 POC5 SYNE1 ARRDC2 TRIM46 ALKBH4 ATAD5 TLDC2 B9D2 RPS18 IFNA7 ZBTB8B UQCRQ WDR76 DCAF12L2 SSU72L4 HLA-DPA1 DLX1 SIX1 PNO1 YPEL5 PON3 TXLNG RAPSN SPRED1 NLRP3 AKIP1

Column: pone.0138726.s006.xlsx-random_modules-rand_460
Genes (72): PCCA FRS2 TVP23C-CDRT4 HDAC8 PTDSS1 MPZ TSKU FGF7 NDUFB7 IL24 OSTCP2 ACTB SPRR2D AMER3 RPA2 ARSA TRNT1 SRMS C6orf15 MUTYH BOLA1 SPATA31A5 TAB2 CDH18 XPNPEP2 PTPRQ ASF1B DHPS GGCT C12orf71 SMPX SON GTF2IRD2 RHOC TMEM207 CNGA4 MAPDA KCNJ1 CLDN12 PWP1 TSNAXIP1 BRIP1 SEMA4A ALDH3B2 CTXN1 GPR45 STX1A CSF2RA RNF39 MOSMO VSTM4 ZNF14 ZBTB26 VEGFC ANKRD60 MCCD1 HAL SLC35C1 CRMP1 MBL2 APOBEC2 UGGT2 IDH1 OR14K1 PRR15L TSPAN13 PELO H2AC1 NEMF ZNF485 KCNS1 MAGEB2

Column: pone.0138726.s006.xlsx-random_modules-rand_461
Genes (73): SLC31A2 PGRMC1 TIPIN MSRB2 SERPINB12 PRKG1 COL15A1 PDGFRB EXOSC4 LY6G6C PRRT1 DGCR2 ETAA1 LRRC59 PFDN1 FMNL2 GSTA2 CADPS H2BC12 HLA-DOB GLCE NAA38 CCDC9 NCR3 PCK2 ABCB5 KYNU PABPC4 UNC119B GPR15LG ENG RARS2 IFT54 DSC1 EFCAB10 MIPEP SCN1B SLC48A1 PPP1R1C THAP1 IBTK GZMH GPHRB G3BP2 KXD1 H2AC8 CHTF18 TRIR SIGLEC10 CALU TF KCNJ18 CLEC6A NPB CCPG1 ALAS2 PHF13 PHETA2 TFEB TMEM200A ZFAND4 RPS6KA6 CDCA2 GNMT DNAAF11 KATNAL1 COL6A5 ISCA1 ZNF525 OGG1 PANK3 SPTBN2 TP53TG5

Column: pone.0138726.s006.xlsx-random_modules-rand_462
Genes (64): APBB3 CLCN4 KEAP1 SLC26A11 HNRNPA1 SERPINH1 GOLM2 CEP70 KRTAP4-7 ANP32D PUS7 CXCL11 GBP3 VARS1 GGCT EMILIN3 PIGH PRKAB2 DDX41 TRUB1 OR1A1 OR52E6 PBK OR2I1 PHLDB3 THRAP3 LIN7B SLC22A15 SUDS3 MT-CYB AOC3 GFPT1 SPTLC1 NHLRC3 ZFP64 RCBTB2 PIP4K2A MRM1 NRDE2 KISS1R ZNF362 POLN GFAP COL25A1 MED22 POFUT1 GAB2 CRPPA NCAPD3 ACAP2 SPACA4 ASIP COL21A1 WDR59 UBE2L6 FLOT1 DDIT4 SPMIP8 GJA8 CYB561A3 DNAH6 CDH4 RAB11FIP4 LTA4H

Column: pone.0138726.s006.xlsx-random_modules-rand_463
Genes (64): HAUS5 PLEKHB1 CDK11B DYNC2I1 LYRM1 USP48 BAIAP2L2 HARBI1 ROR1 KRT4 CT83 NDN DCP1A MARK3 PDXP TRIM3 TM4SF18 DNAH10 TSN BOLA1 CYP3A7 TMEM210 MTUS2 CMC2 KSR1 TRPV1 NALCN SDS HSF1 PLVAP SPATA31A7 TLR4 SASS6 VTCN1 CADM3 MKLN1 ALMS1 APOBEC3H C8orf58 HLA-F NARS2 TAMM41 OR56B2 GBP1 SPATA24 SMAD6 MAGEB16 OR2L13 ARL16 NSDHL ZNF345 MMD2 NKG7 PCBP4 HLA-DQB2 SPTLC2 MS4A13 DUXA ZSCAN12 ZNF804A CD52 RPL31 TRMT1 LTBP3

Column: pone.0138726.s006.xlsx-random_modules-rand_464
Genes (67): HNRNPH3 SPDL1 TSPAN4 TOMM40 CISD1 OR7C1 ENOX2 B3GNT6 LRRC43 SHROOM2 CA4 SMIM15 NRN1L CEP135 OR14L1 ABCC12 NECAB3 AKR7A2 ZER1 TPRX2 FUBP3 TRIM65 LDLRAD4 TRIM40 XRCC2 SLC17A5 NDUFAF2 NT5DC3 FNDC4 ACTL7A AGAP9 ZNF304 PRR20D IBA57 GIPC1 N4BP2L2 ANXA1 CYP1A1 SPATA31D1 RNF5 TEX261 CHN1 TTC28 SGO2 TRIM60 SLC15A5 ZNF746 EHBP1 BTN2A2 BRCA2 FHOD3 BMPER PPP1R11 TWF1 EML4 ANKRD12 CALCB SMAP1 TRIM10 DHX29 EPB41L4B TMPRSS5 GPR155 CTTNBP2 OPA3 IDO1 STX11

Column: pone.0138726.s006.xlsx-random_modules-rand_465
Genes (61): CHST12 CCDC160 RAB35 IMMP2L DNASE2 OR1A1 SLC38A11 CTAGE15 SLC46A1 ARPP19 CPSF1 POLN IFNLR1 ATP8B2 EIF4A3 LIAT1 PLXNA4 CPOX KRTAP10-12 GRAMD1B COG1 B4GALT1 SGCB FAAH2 RIPK2 NEDD4L ALKAL1 H2AC13 KBTBD7 TAF1 CACFD1 SURF2 GATA1 MYH4 SLC9A8 MPST FZD9 COPS8 POLR3GL ZNF708 CACNB3 LGALS8 OR4C11 LRPAP1 TMEM150A LGMN NID1 CDH17 EFCAB11 PPP1R3E BAZ1B C7 SLC2A5 SSTR4 ANKRD65 RPP21 HOOK2 C4B TMED8 PHYHIPL GP6

Column: pone.0138726.s006.xlsx-random_modules-rand_466
Genes (64): PLXDC1 DMD PERP CDC6 STAT1 RPL30 BCL7B MGME1 MKKS BARX2 MCRIP1 MSMB DEFB129 PSMB7 CEP41 C11orf24 PEX12 TTC21B WDR45 HPD RHBDL3 CNPY4 CCNL1 ZNF10 ANKRD13D DHX16 GNB4 CACNA1S PRRT1 FDPS PPP1R2 MSR1 NRIP3 ACOD1 MCM10 RPH3A DUSP1 NES ABHD17B OR5T1 COMMD7 SNTG1 MTOR SERP2 VWC2L SUB1 OR4E2 USP25 CCDC167 ZBTB42 CCK NANS MALL HSPD1 TRIM42 PLAAT4 BAZ1B NKAIN2 DET1 ZNF311 MMRN2 ZNF667 DYNC2I2 TEDC1

Column: pone.0138726.s006.xlsx-random_modules-rand_467
Genes (62): TNFRSF25 ZNF343 CITED4 ZNF382 SPAG16 SLC18B1 CALML6 CCDC80 WDR83OS HSD17B8 LYPD2 NNMT SIGLEC16 HLA-C UCP1 AFG3L2 OR6C68 KCNB2 GBX2 EDN2 DDX1 LDHAL6A GCSAML PWP1 MRPL38 TPGS1 TMEM108 MFHAS1 CCR7 CD80 DRC10 PTPN5 KL SLC9A2 KLHL29 SAMD12 TAS2R10 C1orf105 SGTB ETFRF1 FRMPD1 NEO1 IP6K3 POU5F1 ZNF699 G6PC1 LTF PSORS1C1 LMX1A HLA-A CARD19 FOXD4L5 EFCAB13 KLHL40 ALG8 KCNK2 CCDC9B TRMT6 NADK2 ZNF680 CHURC1 BTBD16

Column: pone.0138726.s006.xlsx-random_modules-rand_468
Genes (64): FMO1 CNR2 PKIA MRPL21 INTS10 METTL6 OR8U1 SYCE2 ASIC2 SHISA6 SLC35B4 ATP8B1 FRMD3 TMEM150C ALG13 TFPT NTSR1 TYMP NPB BBS10 SPIN4 ENPP2 SEC14L4 CYSRT1 REM2 FBXL2 ORM2 DAO SFSWAP SMARCAD1 EPSTI1 KRTAP29-1 GPANK1 ELAVL2 GPX2 CASP12 MSI2 PHACTR2 ERP27 PRKAA2 SPATA31E1 GLTPD2 VTN ZFAND4 RBM48 TECRL DHX29 HLA-DQB3 GPRASP3 MAP3K2 KIF23 DOCK1 CIAO2B CUZD1 TMEM18 UNC93A GPR19 OR1L3 TNNT1 HOOK2 POLD4 GPATCH1 CUX1 POP4

Column: pone.0138726.s006.xlsx-random_modules-rand_469
Genes (66): LYSMD4 JAZF1 PDE4B TPGS2 PCDHB6 LRRC57 CTSD TRPM7 GNAI1 FGF18 GCC2 SLK KIR3DL3 ASB13 RTL6 OR6V1 OR10G4 NDUFB3 AGAP3 PCDHA11 RINT1 SENP3 GADL1 OR6F1 FXN PABPN1 DYNLT4 CCDC122 RFPL2 HTR3B CLDN22 SURF1 GPX2 DOHH GBA1 HSD17B8 KATNAL2 DCAF12 HTR2B FOXE1 C6orf136 RPUSD1 TAGAP OR4K17 KPNA6 HYAL1 SOCS6 STK38 RNASEL TBPL1 RNF39 CBFA2T2 FXYD1 MTX2 DAD1 ITIH1 DALRD3 ZNF703 CHL1 DENND4A SPNS1 AVIL HYDIN PRDX4 RGP1 EPPIN

Column: pone.0138726.s006.xlsx-random_modules-rand_470
Genes (72): CACYBP C13orf42 PPP1R18 WDR87 FAM53B STMN2 TMEM71 PPEF1 FOS AKAIN1 TPRX2 PARP4 TUBG2 PCDHGC3 MYO7A GIPC2 TEX11 PYCR3 OGFOD3 ZMYM4 TMEM190 DRAP1 CNOT3 ODAD2 FASTK KRT78 PIGS FAM20B ZFYVE26 ANO10 FBP1 C4A MYL1 H4C3 RSRC1 HYOU1 NDUFAF1 TAS2R1 GPRASP2 OSTC CCNQ SCN11A POLG CLCN4 CDAN1 ARRDC1 PDIA2 MMACHC CHST14 OR6X1 PAQR4 DDI1 PRKN KCTD19 ATP11B TSC2 ZNF780B MATN4 CYP2W1 GPR162 PRKD1 SRSF12 TMEM184B ACTC1 CMBL TBL3 GSN MMAB PPP2R3B INPPL1 LRGUK COMMD10

Column: pone.0138726.s006.xlsx-random_modules-rand_471
Genes (77): IL36R AP1S3 LARGE2 BMP5 FBXW5 CORO2B LAP3 CABIN1 ATG5 RBFOX1 INHA MYO1E SLC22A1 ZNF708 PSG5 C1orf122 PLA2G4C ALDH3B2 GPC5 MAP3K10 TUBA1C CLIC1 PRR27 VWA7 ODR4 ARHGEF33 KANSL2 ENTPD5 GNA12 USP29 PRR3 TDG TM4SF18 UQCC2 MRGPRX2 RXFP4 WDR89 TRIM13 STXBP2 HNRNPL CCR1 NRAP CTSK IRS1 LMX1B BTNL8 IGF1 RHBDD1 TECPR1 TPD52L2 AHSA1 SYK FGF20 MRPL50 SAP25 CD79A BPIFB4 PROSER2 AURKB BANP CSNK1G1 ABCF1 TMED5 POFUT2 HMG20B H2AB2 COQ10A KRTAP17-1 OR52B2 SLC20A1 SH3GLB1 MRPS18B WDR73 RAX EP300 VCF1 CDH20

Column: pone.0138726.s006.xlsx-random_modules-rand_472
Genes (63): ITLN1 P3H4 TNS1 RNF103-CHMP3 GNRH1 GPR88 PROKR1 KIF23 IFT43 FLVCR2 ICAM2 BST1 TSEN15 LDHA GAGE2A MRI1 DLG3 ANO9 TLR4 HDAC2 SLC30A2 TATDN3 HRC CCL4L1 MYT1L CDIPT NAA20 UCN2 ZNF497 ACTMAP SASH1 PRPF3 DDX31 SKIDA1 CDCP2 VWC2 TRIM3 EDNRA PPIP5K2 NR4A3 COL11A2 ZNF768 GMCL1 PCDHB7 RAET1G RPS23 ANO4 IPO7 TOMM70 CCDC102A TMEM132B ASXL3 KIAA0319L MFNG SDK1 CCSER1 DIRAS2 FDPS ZNF488 TRIM10 NOTCH4 BCS1L GPHRB

Column: pone.0138726.s006.xlsx-random_modules-rand_473
Genes (66): FRMPD3 GAREM2 S1PR5 TBC1D13 NSL1 SETD1A TLE1 APOF SLC7A4 KCNJ8 POP4 BCAS4 MFSD2A NIFK COL25A1 ADARB1 ATP6V1E1 DAW1 SH2D7 CACNA1S KLHL30 CASP8 RNF8 GTF2IRD2 PI4KB BUB1B ICA1 KIF1A EIF4A1 GATA5 GYPB ARMC10 ZCCHC10 AZU1 FMNL3 MED17 EXOSC1 SLC27A2 CFAP46 PRKAA2 CACNG3 BPTF WNT16 SMYD1 CHRNA2 DSG3 MIOS WDR72 TMEM196 SNX12 UBD FAM163A CACYBP SLC22A12 PUS7L DEFA6 ARMC5 TRMT11 PDIA6 SETD4 FBLIM1 CPD OR2W1 LMBR1L PIWIL4 SQLE

Column: pone.0138726.s006.xlsx-random_modules-rand_474
Genes (58): CCDC66 PLA2G2A MUSK TAP1 MAPK15 RNF133 ARMC8 TRIM8 C18orf54 CARNMT1 ODF2L UIMC1 SH3BP1 KLF4 CMPK1 CPT1A ATF6B HLA-DMB CFAP251 THRSP VGLL4 PRRC2A MAP3K15 ACTN1 INPP4B NOSIP MOG TENM2 BRICD5 P2RY2 HPSE MANSC4 FAM131C TRAF3IP2 TADA1 FAM25G CSMD3 C15orf61 RARB MAD2L1BP TMC6 DCLK2 VRTN SOX14 FAM241A ZNF746 SLC25A51 MAPK3 IFNAR1 DENND1A GK5 KIAA0825 AMY2B SAA2 SPRR2D ADAM10 GDF1 GSTT4

Column: pone.0138726.s006.xlsx-random_modules-rand_475
Genes (69): CEBPD SAXO6 DGAT2 ZNF830 ELOA HJURP ANKRD16 CD248 OR52K1 ABCE1 KIF2B NIN AGRN HLA-DPB1 CSRP1 MUSK SPACA6 SPTLC3 EEF1B2 WSB2 HYAL3 ZNF484 ELOF1 PRSS12 VAPA CA14 ABHD10 NDUFB5 FSTL4 AMHR2 PRB1 CCHCR1 GPHB5 BRD7 CRYGC ZNF821 LUC7L CLDN22 H2AC12 IFT57 ARHGEF18 NMD3 CENATAC GNLY CRADD TMEM252 HLA-F TAF6L ATF4 CLTC TSPAN3 ISG20 GAGE2D MYO7A CCL15 CD209 CREG2 PI4KA MID2 CDADC1 KIF24 OR4A16 WDR35 GPN3 PSMA4 OR8U9 CCDC3 KRT36 ALKBH5

Column: pone.0138726.s006.xlsx-random_modules-rand_476
Genes (64): SNAPIN DSC2 KL CXCL14 OSBP2 CCDC136 SPZ1 HLA-B ERBIN HSD11B1 CDCA7L CLDN16 ZNF391 MEIOB OR6C70 ZGPAT HYCC1 MEP1B RGS16 PFKFB2 SOCS7 GJA4 SLC39A4 GRPEL1 TMEM268 GCNT1 OR8K1 RGS9BP RAB11B MRTFB COL10A1 OR7E24 TRIM40 CSNK2B DLX3 ABCB8 TMEM200C SRGAP2C BOD1L1 LOC102724971 BIRC7 NDUFB7 NEIL2 GPR137C PLS3 FAM24A BCL2L14 TK1 CEP85 FOXR2 CHKA OR10C1 GNL1 STOX2 EGR2 CIMIP2C ZNF677 ATP6V1G2 CSF1R HMGCL CENPL C12orf42 OR1J4 C1orf162

Column: pone.0138726.s006.xlsx-random_modules-rand_477
Genes (62): IQCJ CD40LG ABTB2 KIR2DS5 SHC3 NCCRP1 DMBX1 OPN1SW EMC3 FHAD1 PTAR1 RPL3L SPDL1 ADAMTSL2 ECHDC1 SPP2 PCDH20 MRPL36 MRPS24 SLC38A9 SNAPC4 CALN1 NXF2 CDC27 CLCN1 GNAI1 AFM OR6K3 RAB40AL SAP30BP TMEM120A CCDC127 DIP2C TGM7 CACNB2 LRRC37A3 ING3 MCMDC2 DDX27 ADH7 ARHGAP15 TUBB8 STXBP5L C11orf16 SASS6 ATP1B2 FBXO41 TAF15 MAGT1 ANGPTL8 OR6X1 STOX2 NUDCD3 RLBP1 RBM25 ZNF317 PUM3 KLHL31 VPS51 ZFX CR1L PSEN2

Column: pone.0138726.s006.xlsx-random_modules-rand_478
Genes (56): OR51G1 NUF2 ELK4 SSUH2 NAA25 FAM47E ZNF221 KCNB1 NPHS2 NPS KRTAP19-5 ARHGEF39 AGPAT1 DMRTC1B DENND4C RANBP3L PHTF2 PTPRJ HMGN1 SLC13A3 DGCR8 PPL KEL AGER ADIPOR2 EXOSC3 NLK PI16 NRM PRR14L OR10C1 SRGAP2B ARID3A ARHGEF38 TP73 IL3RA HLA-DQB3 PDE6C EHMT1 MRPS34 ACER2 KRTAP13-2 PTPN22 PPME1 LAMP1 CCDC141 MRPS21 ZNF385A AGAP9 CADM3 FAM227B ADAM2 NUMBL PTX4 OSGIN1 CUEDC2

Column: pone.0138726.s006.xlsx-random_modules-rand_479
Genes (67): NPSR1 ZC3H12C C22orf31 RBAK ARK2C DAB2 PRRT1 CDV3 NKX2-8 L2HGDH AWAT2 OR5T2 ALKBH7 REPIN1 EGFL8 ARPC4-TTLL3 AGAP5 SSU72L1 EPS8L1 CR1L TMEM156 TRAPPC2 C10orf88 SPESP1 KRTAP22-1 CYGB YTHDF1 MAGEA10 ICMT HSPBAP1 GUCD1 HLA-F RNF185 EBLN2 PALM2AKAP2 ZNF548 NKRF SURF6 PLAAT4 IRAG1 POU4F1 IFNGR1 LRRC26 C13orf42 NRG4 ANKRD16 ALKBH2 WDR62 EDDM3B ZNF761 H4C7 POLR1G CHURC1 OR1R1 GEMIN8 MUC2 CRYBG3 PLXNA3 KEAP1 CSF1R EIF1B ESX1 HNF4A COBL EVI5L CEP250 RNF167

Column: pone.0138726.s006.xlsx-random_modules-rand_480
Genes (72): MTMR3 NAT16 NFASC LIMD2 TUBB8 AP3B2 ATG2A NAGPA RASD1 ADAP1 TNXB FBXO42 OR56A3 GOLT1B HOMEZ SORBS3 RASA2 COPS5 PRR4 ARF1 AREG MECOM LBP ADCY5 ZHX3 DCHS2 ZNF665 SH3PXD2B ZUP1 EXO5 PRORP MLLT6 ZNF717 MSLN LIPT1 RACK1 PLXNA1 PLA2G12A MBOAT7 AFF1 FOXO6 NLRP2 EIF5A2 AIF1 ZXDC P4HB DEAF1 SLC5A1 SLC39A6 CRYBA2 H2AC21 ZC3H3 MRPL39 KSR1 LRRC1 CNFN CLIC3 OR2W3 ASTL CIDEA ZNF611 LGALS8 USHBP1 PKP4 SCARF1 LRRC73 FCSK ACAN OSBPL9 BHMT CT45A2 DDX59

Column: pone.0138726.s006.xlsx-random_modules-rand_481
Genes (63): SRBD1 ENPP6 REL PCDHAC1 CARD18 NCAPH SLC5A2 TTC8 MIPOL1 ARL5B OR4L1 GJA10 IL20RA HSPA4L SLC7A6OS CEP89 PDIA2 DDAH2 MED24 LRRC28 ZNF354B SNRPD3 TNFRSF8 ANKRD50 DNTTIP2 APMAP PSMG2 LSM2 TRIM64 DPP3 RNASE8 CIRSR PCMTD2 SETDB2 CCDC68 POMGNT2 TBX20 CYRIA CHD3 KLRK1 ANXA8 CLEC3A STRADA ACO2 ANKZF1 VSIG2 CHN2 RPL18 CYB561D2 AP2A1 BCL2L11 MYO15B ROBO2 GPC2 EPS8L1 ETV3L KIR3DL2 CTDNEP1 NAPA GDF10 PDIK1L NEB DHX34
